Paper: PMC2324080
Gene lists read by software from the paper's tables and supplementary files (Rummagene). Names were converted to human gene symbols, whatever the organism studied; row order is not kept.

Column: 1471-2350-9-22.nxml--Unnamed_3
Caption: the top 20 Stage 1-associations using the Armitage trend test are shown in Table **3**  Top 20 SNPs and the landmark SNP2140 in Stage 1 allelic and genotypic association testsGene symbolATP8B4RAB27AintergenicPIGBSLC27A2FSIP1CHAC1PAK6CCPG1FLJ39531UBR1
Genes (9): ATP8B4, CCPG1, CHAC1, FSIP1, PAK6, PIGB, RAB27A, SLC27A2, UBR1

Column: 1471-2350-9-22-S1.xls-0_01comnbine-Unnamed_2
Caption: In Stage **1**  Additional file 1Association tests in Stage 1, Stage 2, and Stage 1 + Stage 2. A complete list of the 1,317 SNP markers used in this study, and the results of association tests in Stage 1, Stage 2, and Stage 1 + Stage 2  Click here for file
Genes (126): ALDH1A2, AP4E1, AQP9, ATOSA, ATP8B4, BMF, BUB1B, CAPN3, CATSPER2, CCDC32, CCNDBP1, CCPG1, CDIN1, CEP152, CGNL1, CHAC1, COPS2, CTDSPL2, CYP19A1, DISP2, DMXL2, DNAAF4, DNAJC17, DTWD1, DUOX1, EHD4, EIF2AK4, ELL3, EPB42, EXD1, FAM227B, FBN1, FRMD5, FSIP1, GABPB2, GALK2, GANC, GLDN, GNB5, GOLM2, GPR176, HDC, INO80, IVD, KNL1, KNSTRN, LEO1, LTK, LYSMD2, MAP1A, MAPDA, MAPK6, MAPKBP1, MEIS2, MFAP1, MGA, MYO5A, MYO5C, NEDD4, NUSAP1, OIP5, ONECUT1, PAK6, PIGB, PLA2G4B, PLA2G4D, PLA2G4E, PLA2G4F, PLCB2, PPIP5K1, PRTG, PYGO1, RAB27A, RASGRP1, RFX7, RHOV, RMDN3, RPAP1, RPUSD2, RTF1, SCG3, SEMA6D, SERINC4, SHC4, SHF, SLC12A1, SLC24A5, SLC27A2, SNAP23, SORD, SPG11, SPINT1, SPPL2A, SPRED1, SPTBN5, SQOR, SRP14, STARD9, TCF12, TERB2, TEX9, TGM5, TGM7, THBS1, TIPE3, TMEM62, TMEM87A, TMOD2, TMOD3, TP53BP1, TRPM7, TSLIG3B, TTBK2, TYRO3, UBR1, UNC13C, USP50, USP8, VPS18, VPS39, WDR72, WDR76, ZFYVE19, ZNF106, ZNF280D, ZSCAN29
